Paper: PMC11154248
Source: Rummagene, which extracts columns of genes from supplementary tables. Genes are given as human symbols even where the study used another organism, and not in the table's order.

Column: nanomaterials-14-00129.nxml-Table_2-Structure
Genes (5): CA2, CA3, CA7, CA8, CA9

Column: nanomaterials-14-00129.nxml-Table_4-DLP; nanomaterials-14-00129.nxml-Table_5-DLP
Genes (8): CA2, CA3, CA7, CA8, CA9, TAAR1, TAAR8, TAAR9
